Paper: PMC11506683
Gene lists read by software from the paper's tables and supplementary files (Rummagene). Names were converted to human gene symbols, whatever the organism studied; row order is not kept.

Column: cancers-16-03487.nxml-Table_2-Hugo_Symbol
Genes (32): DSPP FCGBP FMN2 FRAS1 GSTT4 HLA-B HLA-DRB1 HLA-DRB5 IGFN1 KCNJ12 KIR2DL1 KIR2DL3 KIR2DS1 KIR2DS2 KIR3DL1 LILRB1 LOC102724197 MAGEC1 NOTCH2 OGFR OR10G2 OR9G1 PABPC3 PDPR PRB1 PRSS2 RBMX SLC35G4 TPTE UBXN11 USP8 ZNF717
